Paper: PMC3749116
Gene lists read by software from the paper's tables and supplementary files (Rummagene). Names were converted to human gene symbols, whatever the organism studied; row order is not kept.

Column: pone.0072239.s006.docx-0-Codon
Caption: PCR primers (Table S1), SNPE probes (Table S2) and synthetic oligonucleotides (**Table S3**)  Sequence for Synthetic Oligonucleotides.(DOCX)  Click here for additional data file
Genes (16): PCYT1A, CAT, CGA, AGT, TSHZ1, GAA, GLS, ATM, UGT8, QPCT, GGT1, ITGA2B, MPG, GLYAT, GCA, GGCT
